Gene lists read by software from the paper's tables and supplementary files (Rummagene). Names were converted to human gene symbols, whatever the organism studied; row order is not kept.

Genes (16): ASCC1, BCL6, COLGALT1, DUSP1, EML3, FKBP10, GRAMD1A, LOXL2, OS9, PLOD1, SEMA4B, SHC1, SMIM3, SNX33, TGFB1, TSC22D3
Column: 12967_2026_8714_MOESM1_ESM.docx-3-gene

Genes (6): AR, FOXF2, FOXL1, PAX5, RUNX1, SPI1
Column: 12967_2026_8714_MOESM1_ESM.docx-4-Unnamed_0

Paper: PMC13551884
